Paper: PMC11871582
Gene lists read by software from the paper's tables and supplementary files (Rummagene). Names were converted to human gene symbols, whatever the organism studied; row order is not kept.

Column: NIHMS2044440-supplement-1.pdf-11-Unnamed_0
Genes (15): NHERF1, NHERF2, SLC6A15, SLC6A8, SLC6A9, SLC7A1, SLC7A2, SLC7A5, SLC9A1, SLC9A5, SLC9A6, SLC9A7, SLC9A8, SLCO2A1, SLCO3A1

Column: NIHMS2044440-supplement-1.pdf-11-SLC31A1
Genes (24): SLC31A2, SLC33A1, SLC35A1, SLC35A2, SLC35A3, SLC35A4, SLC35A5, SLC35B2, SLC35B3, SLC35B4, SLC35C1, SLC35D2, SLC35E1, SLC35E3, SLC35E4, SLC35F2, SLC35F5, SLC35H1, SLC37A2, SLC37A3, SLC37A4, SLC38A1, SLC38A6, SLC39A1

Column: NIHMS2044440-supplement-1.pdf-11-SLC10A3
Genes (26): SLC11A2, SLC12A2, SLC12A4, SLC12A5, SLC12A6, SLC12A9, SLC14A1, SLC15A4, SLC16A1, SLC16A3, SLC19A1, SLC19A2, SLC1A3, SLC1A4, SLC1A5, SLC20A1, SLC20A2, SLC23A2, SLC25A1, SLC25A11, SLC25A12, SLC25A15, SLC25A16, SLC25A17, SLC25A19, SLC25A22

Column: NIHMS2044440-supplement-1.pdf-11-ATP10A
Genes (24): ATP11A, ATP11B, ATP11C, ATP1A1, ATP1B1, ATP1B3, ATP2C1, ATP5F1A, ATP5F1B, ATP5F1C, ATP5F1D, ATP5F1E, ATP5MC1, ATP5MC2, ATP5MC3, ATP5MF, ATP5MG, ATP5PD, ATP5PF, ATP6AP1, ATP6AP2, ATP6V0A1, ATP6V0A2, ATP6V0B

Column: NIHMS2044440-supplement-1.pdf-11-Unnamed_3
Genes (20): CACNA1C, CACNG7, CLCN3, CLCN4, CLCN6, CLCN7, KCNAB2, KCNG1, KCNK2, KCNMA1, KCNN4, LRRC8A, LRRC8D, LRRC8E, ORAI1, ORAI2, ORAI3, PIEZO1, SCN1B, SCNM1

Column: NIHMS2044440-supplement-1.pdf-12-Unnamed_0
Genes (9): AQP1, AQP5, CATSPER1, GJB3, GJB4, GJC1, PANX1, TPCN1, TPCN2

Column: NIHMS2044440-supplement-1.pdf-12-ATP6V0E
Genes (14): ATP5IF1, ATP6V1A, ATP6V1B2, ATP6V1C1, ATP6V1D, ATP6V1E1, ATP6V1G1, ATP6V1H, ATP8B1, ATP8B2, ATP8B3, ATP9B, ATPAF1, ATPAF2

Column: NIHMS2044440-supplement-1.pdf-12-PKD2
Genes (7): CHRNA5, GRIK2, ITPR3, P2RX4, TRPM4, TRPM7, TRPV2
